Paper: PMC11015710
Source: Rummagene, which extracts columns of genes from supplementary tables. Genes are given as human symbols even where the study used another organism, and not in the table's order.

Column: sj-docx-1-cms-10.1177_12034754241229365.docx-0-Receptor
Genes (7): TLR2 TRPV3 TRPV1 TRPV2 TRPV4 TRPA1 NLRP3
